Paper: PMC10546663 (part 5 of 8)
Gene lists read by software from the paper's tables and supplementary files (Rummagene). Names were converted to human gene symbols, whatever the organism studied; row order is not kept.

Column: 13058_2023_1705_MOESM7_ESM.xlsx-Table_S6-4-Unnamed_33
Genes (127): AASDHPPT KBTBD3 TMEM267 PDS5B PTPN13 TEX9 POT1 KNOP1 ZC3HAV1L ZFP91 ZNF250 MARF1 METTL16 IFT74 SPIN1 CTBP2 GALNT10 TLCD5 SLC39A10 UBE4A SLC44A1 FDXACB1 MAGI3 ITPRIPL2 TIRAP SYNCRIP HERC4 NEK6 TMEM67 ANKRD49 CEP295 C4orf36 NKAPD1 TIFA TAOK3 HNRNPH2 HIP1 STARD13 DDX31 CENPP CPNE3 SCO1 PAFAH1B2 DDX10 USP28 ZNF101 TFRC MEGF9 SWT1 SPRTN UBTD2 RALBP1 THUMPD1 MED20 HFE EEF2K PGR NFRKB BFAR MICU2 NLN ZBTB44 ANKFY1 PFKFB2 TBCEL CWF19L2 SRPK1 PPP1R9A POLR3A CREBBP PPA2 PRDM10 OPHN1 HEATR1 GTF3C4 CDK5RAP2 XPO6 KCTD3 PRKDC CRYZ NBPF1 PWWP3B PUS7 RAB31 API5 RABGAP1 MRRF VPS35L ZBTB40 BIRC2 SLC30A1 CDC37L1 ZNF311 TWSG1 NDC1 KLHL5 IPO7 DAG1 ERMP1 CUL5 NMNAT1 PPP4R1 NPAT WDR26 MPP7 CSPP1 FZD3 SNX19 MRE11 TRIM34 FBXL4 BKGD FAM76B MAPT CHORDC1 PTPN3 METTL8 ZW10 NOL8 FARP1 TECTA CBL MACIR COX15 SCYL2 TSTD2 ZNF273

Column: 13058_2023_1705_MOESM7_ESM.xlsx-Table_S6-4-Unnamed_34
Genes (2256): LATS1 LPIN2 MDN1 DELE1 ZNF717 XRN2 ZNF383 MTMR4 C6orf89 MOSPD1 DZIP3 GPR141 ICE2 PIBF1 RAB28 POMK SPDL1 SEC23A ZNF57 PPWD1 MMS19 GGCX DIS3 ESCO2 TTC27 FOXJ2 CUL4A TCEANC2 RSRC2 ZNF430 SS18 NUBPL GTF2A1 CAB39 PCYT1A BTF3L4 OTUD6B NUP214 NSUN7 ZNF841 MPDZ CPAP ZNF256 PHF3 CHURC1 BCL10 SPAST CENPC CERS5 PNO1 FBXO34 GABRB2 COPS5 PHTF1 ZNF7 ZFYVE26 SET STYX ATF7IP FAM193A OLR1 MARS2 TUBGCP4 LRCH3 LYPLA1 FERRY3 CCNJ TERF1 CWC27 ALPK1 EYS MLLT10 ZNF827 IRAK1BP1 PSME4 PAFAH1B1 CILK1 POFUT1 FAM91A1 ZBED4 SLC9A7 CEP170 DUSP11 DHX33 PMS1 ZFP2 BLOC1S5 WDHD1 CEPT1 GXYLT2 ZNF600 ITGAV PTP4A1 CTBS MYO9A HERC1 CDK12 NUS1 COX11 RIN2 ISG20L2 GOLPH3 CCDC39 CCSER2 RNF13 WDR7 CORIN ZNF639 BTBD1 KLHL15 BAZ2B RNMT CEMIP2 AFG1L TSSK3 DNASE1 DNAJC11 SMARCAD1 ABL2 WRN DDX20 YAF2 ZNF189 CASP2 MOB4 OSBPL8 MAPK1IP1L TCAIM BLOC1S6 PSMD5 KCTD7 RAB18 POFUT4 SYNGAP1 ZNF518B KLHL24 CENPI CEP78 BOD1L1 MAP3K7 UGGT2 POLR3F COG3 INO80D TBC1D31 ZNF793 TMPO TTC13 ACIN1 GART ZNF532 ZNF507 ZGRF1 PTGES3 C10orf88 TM9SF3 LRGUK GLS MAP3K2 ABHD17B ZFP1 DDX17 ANXA4 NUP54 RIPK1 NCBP3 MATN3 CENPE FANCB RBM22 MTF1 RUNX2 FAM185A MYO5B GALNT11 TMLHE TXLNG ZNF670 HIPK1 ZBTB43 RAB2A FBXO45 R3HCC1L FAM186B IREB2 PTPN12 SCAF11 ADSS2 COMMD8 WDR12 GALK2 ATAD2B SUPT7L FNDC3A AFAP1 ZNF714 NRDC ZBTB8A TMEM62 SUPT20H TGOLN2 FKBP14 ZNF551 PDCD11 FBXO30 RRP15 PSME3 RNGTT POC1B KPNA4 HBP1 MON2 TCF12 SOS2 SENP7 NUDT3 SERBP1 THADA CDC42SE2 PCNT INTS9 ZMYM6 UBE2A PHACTR4 MTNAP1 SHOC2 FAM133B L3MBTL3 MAPRE1 ZBED6 CCT6A GSTM3 TET2 CNOT8 KANSL2 TTBK2 ZNF121 RUFY2 RCBTB1 DICER1 CASP3 IP6K1 RAP2A OTULIN PPP1CB TRIM45 COX18 RFX5 PAPPA FNBP4 MAVS CREB1 NIPAL3 KDM6A ZMYND11 ZNF84 ZDHHC21 TASP1 IMPG1 ADAM17 CSMD2 ATP9B KIF18A USP31 LRRC37A2 ZNF345 DOCK7 NPHP1 HEATR5A SRSF6 TCEA1 ACAD10 WDFY3 SH3PXD2A RLF ZBTB38 HMGA2 KMT2C RBP2 INTS6 HPS4 RORA GEMIN5 C4orf46 ARMC10 ALG13 DBT MYOF PRPF40B ANKRD31 STAM SMIM15 ALDH1L2 WWP1 ZWILCH DYNC2I1 TRPM7 YIPF5 JMY UTP25 STX18 NOL9 CRLF3 DDHD1 TAOK1 CPEB4 MIS18BP1 ZMIZ1 ZNF644 MAP9 SRRM2 OTUD4 DYM TSSK4 AP4E1 PHF21A NSUN4 SYT17 SNX30 USP48 SUV39H2 TFAM BICD2 KAT6A RBM26 PIGA GABPB2 ZNF143 CEP162 RC3H2 EP400 CEP104 MAGT1 EVC TDRD5 FEM1B RPP14 CYB5R5 CAPZA2 TUBGCP5 ZNF226 SCLT1 PPM1B MTCH2 ANKRD61 CUL9 TRIO ZNF808 ZNF257 ASXL2 WASHC2C CSNK2A1 HYCC2 CPD OBI1 ZNF878 ZNF595 RRP1B OGT ERCC6L EPC2 WDR75 GDPD1 LRRC1 TTL NOM1 ZNF624 YY1 PPIL3 ILF3 ANK3 PGM2L1 USP33 VCF1 MAPK6 TTC33 TBC1D12 ASAP2 ZNF227 LARP7 ZNG1E ZNF426 FN1 ZNF134 CHST15 ADAM12 SMNDC1 PUM3 MCMBP LIN52 ZNF432 AKAP11 ZSCAN21 ZNF623 ZNF140 SPTLC1 NBPF12 OSBPL11 RSBN1 ZMYM1 SLC30A4 E2F3 UBL3 ALS2 PACRGL UBXN7 HMBOX1 ARMCX2 DYNC1I2 DCAF7 RNF169 SMC2 ERC1 SFT2D2 IMPA1 GAS2L3 TRAM2 CHMP2B ANKLE2 STAT3 TNPO1 ZNF112 ATP6AP2 IRF2BP2 RNF38 ATG5 ZNF558 RSPRY1 THAP2 ERVW-1 PHF14 BTBD3 AMACR RALA EPC1 BAG5 G3BP2 VAPA HNRNPA3 HNRNPR KLHL28 FHIP1A SAYSD1 NOTCH2 UGCG FBXO11 ZNF839 RTEL1 BCL2L11 MPHOSPH8 IARS2 PNPLA8 ATAD1 SRSF11 ZNF704 SP1 LIN9 DDX3X MCPH1 METAP1 GTF2H1 HEMK2 AREL1 PEX26 PLAGL2 ZNF70 RNASEH1 CHML GPR137B SPIN3 HMG20A CYFIP1 CYP51A1 FOXO3 WDFY1 FBXW12 PPP2R2A ATG4C NR2C2 ANKRD13C TRIM59 MGAT5 LNPEP HELQ DENND10 S100PBP SLC10A5 ATMIN CCDC110 DCAF16 TDRKH PTGFRN MFSD1 IFT80 NBEA BRD3 TAS2R13 ZNF268 CDKAL1 TBC1D14 CLIP1 AMN1 FANCC NSUN6 HECTD1 ZRANB3 ADAM10 ATG14 SUCLG2 CAPZA1 TSPO2 FCHO2 MED12L ANAPC4 MBLAC2 ZNF333 WDR33 METAP2 TAF1A TCF20 TNRC6B METTL2B PPP1R12A POGLUT1 WASHC4 ZNF93 SECISBP2L RXYLT1 THBS1 EEF1AKMT2 GCNT7 RD3 VWA8 SOS1 KIDINS220 ANKRD28 NAA16 CADM1 U2SURP EMC1 UBE2V1 ARMC8 CCDC91 ZC3H6 CCDC14 RASA1 CLEC16A ZBTB10 RWDD4 CEP89 USO1 USP49 TRAK2 BMAL1 MBOAT1 NUP188 RBMXL1 TEP1 SLC25A13 RABGAP1L ZNF180 ZNF529 ZYG11B FAF1 VCAN BCAS3 ZNF384 C6orf62 RBL1 ETNK1 CWF19L1 RAB11FIP2 TFDP2 TRA2B TBC1D30 GALC NAA50 FBXO8 RAB21 SPIN4 ZDHHC20 LCTL SPPL3 RUFY3 ZNF665 C4orf33 ATF1 COL10A1 TTLL5 RERE REV1 XPO4 TAS2R3 IGSF3 DAAM1 RNF170 MFAP3 RAB8B ZNF280D BRIX1 PCNX4 SPDYE3 SPPL2A ELP4 TMEM167A WDR19 EVI5 DNMT3A TMEM135 DDI2 ZNF317 ITPR2 EIF2AK2 RNF138 CEP57L1 EXPH5 SALL4 TRAPPC10 MBD5 ENO4 RB1CC1 STK38L AIDA USP1 GARNL3 DNAJC13 IQGAP2 SRRM1 UPF2 NT5C1B ZNF326 ZNF83 AGXT2 CDC50A GTF3C2 ATXN7L1 RECQL EEIG2 LARS1 TMX1 SHISA9 TRMT5 PPP6R3 XPOT RANBP17 SETD7 LUZP1 ANP32E ITSN2 DPY19L4 FAM177A1 EXOC4 SON SLC12A2 CAND1 SREK1IP1 SENP8 CBLB PHC1 KCTD18 MTDH ZNF597 ILDR2 SIX4 NEXMIF WDR47 TARDBP GRIP1 KDM1A NPLOC4 HSD17B4 PWP1 TRMT61B RHPN2 RFT1 SAP130 CDH11 FAM111A UBE2D1 JARID2 LAMP2 WBP11 SFPQ DMXL1 UTP6 NAIP PLEKHA8 RANBP2 ZFP90 GCN1 BRD4 FUBP3 VCPIP1 SNX29 SNX2 FBXO15 EXOC7 AGFG1 ZNF442 KLF12 USP15 LRP2BP EP300 RAD52 DNAI7 PAN3 CAMSAP2 CYP3A7 DNM1L LMBR1 GNPTAB ESYT2 ANKRD12 MFSD11 ACBD5 NUTM2D REEP3 ZBTB39 TRERF1 USP9X MTERF2 LSM11 CLTC OSBPL6 PPFIBP1 CTDSPL2 KRABD2 VPS13D POLR2M PHIP ZHX1 CDC5L PRELID2 DNAH5 SREK1 ATP10D WDR43 BRD10 NAP1L4 CUL1 KRAS RAB14 XRCC5 TMEM244 CHAMP1 CREBRF RBM28 R3HDM1 NAPB LIG4 SLC71A1 LRRC40 SENP5 ARFGEF2 DUS4L TBC1D5 ZNG1F RBM48 PTPDC1 MATR3 PTPRJ CDS2 ATP6V1C1 RBSN ZSCAN26 MMP16 NME7 ZNF343 SCFD2 TRAF6 HIPK2 LIMA1 YWHAB ZNF284 LRRC8D AMMECR1L PLEKHA1 ATG7 THOC1 EXOC6B ALDH6A1 DCAF10 SYDE2 ASCC1 ENOX2 FCF1 ICE1 KIF13A CNOT2 ZNF550 ZNF354A SCFD1 BTBD8 ADAMTS6 NUP160 CNOT6L TRIQK UBTF COPS2 TRMT44 ZNF614 PTK2 ARAP2 FBXL13 MED1 TTC5 SLC37A3 GOLIM4 EIF3J SMYD3 TOP1 MTPAP ZNF160 ZNF225 GLIS3 ITGA4 AEBP2 PPIL4 SLC15A4 MKRN1 PAPOLG LRP6 TET1 ZBTB20 ZNF292 PTPRG HARS2 ARIH2 CEP290 CARMIL1 PRTG DRP2 NUP35 QSER1 DNAJC3 MECP2 RIF1 MMS22L RASAL2 FRS2 SLAIN2 BORA ARHGAP5 ZDHHC17 LRRC57 SEH1L TMEM192 DTD2 MAML3 NOS1AP INSR SKP2 CEBPZ SRGAP2C MYH10 CDK7 PAX9 RAB33B APPL2 ATL3 PIAS1 NAA20 BHLHE40 ARL6 ZNF613 ELF2 YPEL1 DIDO1 GTF2E1 RANBP9 SETD5 E2F6 RAB10 ABI2 PALLD SLC25A53 GEMIN2 PHAX TCHP CFAP418 TOPORS ZNF26 OXNAD1 SMAD1 HOOK3 ZZZ3 MCM3AP FER TOR1B CDKL5 CDV3 CPSF6 GNA13 NFXL1 RPL7L1 AIRIM CARF ZNF615 EIF4ENIF1 R3HDM2 CORO2A DYRK2 TIMM23B TRIM66 TBL1X HMGXB3 INPP4B PGM2 MACC1 ZNF761 IPO9 PARPBP NOL10 MKRN2 SLC2A13 MNS1 SEMA4G DEPDC4 CDK14 ZFAT ASAP1 STXBP5 MTPN HMCN1 SLC25A46 SETDB2 SSH1 INTU THAP9 PAK2 YEATS2 RFC3 IPO11 ARHGAP8 RAB23 NCOA3 TMX3 KIF20B ZNF518A CSTF2T GALNT1 RAPGEF4 TTC23L IQUB CFAP210 TNPO3 ZNF17 TMEM128 IKZF2 WDR44 RFK GNPDA2 MAK16 ZNF436 METTL18 IMPG2 CDC42SE1 TIMM21 NCOA4 ZNF14 HSF2BP DCP1A KIFAP3 DIMT1 HAUS2 ADAMTS12 ANKRD36 PPP1R21 RCHY1 GLO1 TDRD3 PXK NUDT4 BLTP1 NCOA1 ZNF214 CCNY PCDH7 TXLNA COP1 SLC36A1 MOSMO CEP44 SGMS1 NME5 SPTLC2 KHDRBS1 VPS26A HERC2 LDLRAD4 ZNF207 FECH ADD1 ICMT GGNBP2 ABRAXAS1 SMC1A SCARB2 TAMM41 S1PR3 TIMM8A PUM1 ABCC5 CAMK4 PHLPP2 BARD1 TCP11L2 EPRS1 RBM15 CHD1 CNOT7 CHD2 LRIF1 UTP20 ERGIC2 SMIM17 URB2 ZNF773 RESF1 FAT3 MAT2B VPS50 DBF4 DENND4C ENC1 BLTP2 PRDM4 HELZ TYW3 NUP205 SLC25A12 NAA15 NMD3 BACH1 ZNF589 ASTE1 KIAA0040 MAPK8 ZHX2 PRKAR1A VPS39 TM7SF3 ABI1 ATG2B NARS1 EFTUD2 ZXDB SOWAHC RNF168 M6PR TET3 C1QTNF3 RBM23 ZNF684 TSGA10 ENOPH1 DHX8 RGMB AFG3L2 CHD7 TMTC2 SIRT1 MKLN1 CRBN ZFP28 RAP1GDS1 DNAJC10 ASXL1 TMEM39A TMEM87A DHFR2 SMAD4 NHS TMEM131 SMARCAL1 DOCK5 USP40 ROCK1 BTBD7 SLC25A24 CASP8AP2 HDX POFUT3 GIT2 VPS13A POM121 PCNP CAMSAP1 NBAS C2orf68 RNF213 SNRNP48 MMACHC ZBTB5 NFYB FBXO28 FTCDNL1 PARP14 OGA CENPF BDP1 TIGD7 FMR1 GOLT1B ZRANB2 SLC25A36 HERC3 VAMP4 FOXJ3 CCNI ZNF135 MED13 ZCWPW2 DESI2 C2CD5 CLHC1 EIF2S3 TAF2 EFCAB6 ZNF468 SYNRG CEP83 VAMP7 GPATCH2L STARD3NL CLSPN ZNF570 TUBGCP3 MTRF1 EML4 C12orf76 USP12 FRMD6 TMEM183A MEMO1 SEC24D YES1 RBM27 ARIH1 SLC35B4 ZBTB14 INVS ZNF329 SLC71A2 ANGEL1 RNF152 TAB2 GPR107 ATM MISFA GXYLT1 NFE2L3 PLXNC1 UBR4 TUFT1 MED12 ARL5B SRSF10 RTTN NOXRED1 CENPK TTI1 NUMB RBM18 DIP2A ANKRD50 VTI1A GRB10 ABCE1 YY2 GFM1 INO80 APC TBC1D8B SERTAD2 GNPDA1 NOLC1 RB1 FIGNL1 ZNF506 TEX10 AMER1 PCLO PRMT9 UBE2D2 ZFC3H1 MED28 ZNF124 WDR88 TYW5 ATXN1 RBM19 RAP1B DNAJC27 PTAR1 ZNF569 TBX3 HIVEP1 RIOK1 SEC24B BMP2K RNF216 RMDN1 TRAM1 XPC XRCC4 TDP1 CEP72 NRIP1 RAB22A ZNF287 ELP3 VPS36 MTM1 DENND6A ANKS1A WDR36 CASD1 EFCAB14 BET1 NUP153 ARB2A SPEN GNAQ ZNF548 ZNF583 ASNSD1 PAWR TTF1 LDHAL6A NEDD4 ATP11C NSRP1 SLC20A1 TCAF1 DCP2 CTSO NXT2 UBE2V2 NOP9 PRDM15 LEMD3 MAN1A2 CA5B VAPB RNF11 TEFM TEDDM1 UBAP2L SENP6 CDC7 MORC2 ST7L MAN2A1 ZBTB1 ZNF699 CERT1 MTERF1 GNB4 ZNF816 TMEM232 ADGRV1 PNPO IPO8 THUMPD2 URB1 ZDHHC23 PDE7A GTF2H3 TG PTCD3 DDX55 BTAF1 RNF212B KLF3 ZSCAN31 BRCA2 MRPS10 RHOBTB1 YME1L1 PPP1R8 AGAP1 PTEN ZNF669 XPO7 STX6 FKBP15 CBLL1 BLNK NRDE2 SLC60A2 MYO5A SLC31A1 EDRF1 PNPT1 BPGM ZSCAN25 TOMM20 KMT2D RAPH1 RSKR ACER2 SART3 PPID ZNF415 PPP3CB ECPAS USP34 ZHX3 JMJD1C DLG1 VPS54 LTN1 ABRAXAS2 DGKH RBM33 ZNF320 BTBD10 SLC4A8 PTCD2 PIGK CCDC112 NEK5 FAM169A ATAD2 HSPA14 SMCHD1 SRRD KIN ZNF71 ERCC8 FAM204A ZNF235 KIAA1143 ANKHD1 JMJD7 NCKAP1 ANKRD17 ARHGEF38 CPSF3 GOPC ZMYM5 LANCL1 BRAF SORT1 PCF11 ZNF697 GNAI3 DISP1 MAGEE1 CSGALNACT2 ZNF66 UHRF2 ATF2 MMUT PRICKLE1 FRYL DCAF5 RBPJ ARMH4 SMC3 STX17 RRP8 APPBP2 JAK2 TANC1 ZNF549 ZRANB1 ZNF439 MOB1A COG6 IKZF4 RABL3 ABCB4 SLC23A1 CATSPERE GCFC2 OXSR1 HNRNPH1 MGA RCAN3 SPDYE6 ABCB7 ASPM AGPAT5 ZNF519 COL4A5 EIF4B KIAA1217 SCGB2B2 SMU1 SEMA3C SNX6 GTF2H2C SLC24A2 HELB STIL UBE4B CHIC1 RBM5 NANP MTBP IFNAR1 ZBTB34 TBCCD1 MTOR CCDC138 TBL1XR1 ZNF418 MYSM1 ZDHHC3 NSD1 DHX57 MIB1 SUMO4 IDS DNAJC9 MRPS35 CLINT1 HP1BP3 RNASEL ACTR3 DCLRE1C BBS1 LRIG2 SLC10A7 ZNF324B RAD51AP1 ZNF200 FGD6 TRIM32 PPP2R5C PPP6C KITLG FNBP1L KIAA0232 ANKRD30A INTS2 TMED5 KAT7 RICTOR SMIM13 CASTOR2 SRFBP1 ORC5 BBX METTL9 SAXO6 ZNF354B AZI2 AP3B1 FAM168A POLI PURA MFSD8 ZNF746 DPP8 DCUN1D4 PIK3CG TANC2 SPDYE1 BPTF SYCP3 COL5A2 SLC38A2 LUC7L2 PRKG1 TSLIG3B ZNF280C CAMKK2 SIDT1 SLC2A10 ZNF449 FAM217A USP42 LNPK NDFIP2 VMP1 EFCAB10 PTPRA ARL5A CENPQ NUP98 PIGW ADO KIF5C FAM110B IFT122 PLXDC2 ATRN FBXL5 ZBED8L FHAD1 SPATA46 TGFBR1 KCNH1 MBTD1 TMOD3 WDR3 VTA1 ZC3H15 KIAA0586 ZNF514 GPN1 VPS53 MAP3K4 EIF3A CCDC93 LPP RASA2 SDE2 RP2 OXR1 B4GALT4 NAALADL2 MALT1 SPTLC3 NBPF3 PIGF ZNF33B RFX3 SP4 ARHGEF26 ARSK SALL2 LRRC8B FASTKD3 CCDC77 TCP11L1 MACF1 RBBP9 JADE3 ANKRD44 GABPB1 FBXL20 MTF2 ZKSCAN4 NUDCD2 LPGAT1 BAZ1A KRR1 PRDM2 EXOC1 TARS1 KNL1 KIAA1586 SAMTOR FXR1 PRMT6 EBLN2 PIAS3 ARHGAP29 XPO5 ZNF530 FRRS1 SMAD2 ODF2L PANK2 MAN2B2 KIF26B MTR SLC25A32 EXOSC2 AAK1 LRRN1 ACAP2 ZNF652 ZNF184 COMMD2 PYROXD1 TRRAP ENTPD1 SERINC5 INHBA LYST FBXL18 NSUN2 PGBD2 NIPA2 LSM14A EFCAB13 ZNF75D ZKSCAN8 EXOSC3 CYP20A1 GNPNAT1 NEK9 SMG6 TRIM24 FAM13B POLQ N4BP2L2 NCBP2 RAB3IP SPDYE5 SAMD12 TCERG1 EPB41L4A NDST2 KPNA3 ACOX3 PPT1 RUNX1 MAP3K1 PRPF40A POLR3B ERI1 TRIM37 ZNF483 KDM4A THAP1 ZSWIM6 FASTKD5 DSTYK BUB3 CNGB3 SSH2 DDX6 HERPUD2 SGIP1 SMC6 MORC3 WDR41 TBC1D15 COPG2 ZNF813 FBXO3 GABPA EIF2A SETX CCDC121 NDUFAF6 PRORP DNAJC2 RAB2B NUCKS1 WDR70 PDCL TPD52 GLI3 LYPLAL1 MYO19 TEAD1 LDAH CCSAP SLU7 SPATA6 SNAP47 ADAM21 CLASP1 KDM2B TCTN3 DYNC2H1 SGPL1 PRPF4 SLC20A2 VHL CEP41 USP25 SLC35A5 ZNF562 NHLRC3 UBE2W HS2ST1 PROB1 PDCD4 NCKAP5 MICAL2 RNF41 NBEAL1 ATP13A3 ARMC2 KDM5A BMPR2 NOC3L ERCC6L2 NIPBL TMEM260 PRKRA CEP192 FHIP2A SHLD3 SMURF1 NKRF ZNF224 CAAP1 INPP4A TENM4 ETF1 ANKRD13A ADAMTS20 RBM25 PIK3CA ZC3H7A MCM8 ARHGAP12 ZBTB33 NAA30 USF3 LYRM7 KMT2A ZSCAN30 CFAP61 CCNK SUPT16H MTAP PPP1R15B PGBD4 SAP30L COL6A3 PFAS GAB1 COA1 TUT7 C1D WWC2 CNTRL TM9SF2 DIP2C SIKE1 MTMR6 RIC8B VPS13C USPL1 ZFP82 KTN1 TGFB3 ASCC3 MXRA5 DDX52 ZFR FAM217B NHLRC2 SLK RMP64 PKN2 PANK1 KMT2E MIER1 METTL3 RHOT1 CALU PLEKHA7 SGO2 PRPF39 ZNF655 SPATA13 VPS26C SLF1 KCTD20 KDM3A ZNF350 PDP1 MID2 GREB1L SYNJ2BP CCN4 PI4K2B GTPBP10 METTL4 C5orf34 MTRR ANKRD36B ZNG1A DUSP16 SUMF1 MTX3 MAML1 ACSL3 HNRNPLL ATRX PHTF2 SRGAP2 ALKBH1 MIDEAS CYB5R4 DOK6 ARSB ZC3H8 ZNF616 AGO1 ZNF3 FBXO4 TBC1D23 ERLIN1 CLDN12 ZNF155 PTPN4 ZNF850 CNOT1 DR1 RBM43 FBXO42 WDR37 MEX3C NEMF UBQLN4 CUL2 XPR1 CLIC4 ZNF346 LINS1 CDK19 XRN1 CDC40 TTPAL TLK2 COL12A1 FGFR1OP2 ZBED5 PPIG ZNF251 CDC23 RAB27B STAU2 CFAP97 FYTTD1 RTL10 SHPRH USP54 GLMN RPTOR PLAA SLC9B1 SOCS5 SMAD5 ISCA1 MTUS1 ACTR10 PFKFB4 RIOK2 ATF7 GPALPP1 SPRING1 TRIM13 ZBTB25 SPRED3 DENND4A VEZT PAICS PEX2 INTS8 KIAA1328 INTS13 PRKAB2 AP5M1 SUSD1 METTL2A SESTD1 THRAP3 MGME1 TDG MOSPD2 CDC42 GPR137C ZNF230 ZNF567 TOP3A CCDC148 STK35 PLEKHD1 DOP1A SNAP23 CTCF SETD9 UBR3 MDM4 YTHDF3 MIMS1 SDAD1 ZNF618 SPDYE2 SNRNP200 DMTF1 STK3 MLANA ARID4A GPATCH8 ZXDC MS4A2 ZNF79 MAPK14 TENT2 UBA6 YIPF4 LYSMD3 NPEPPS ZNF337 SNX18 WAC OSGIN2 ATG12 RBMX E2F5 SCAI UBE2Q2 ENOSF1 AMBRA1 RYK INPP5F TP53RK TMEM167B TP53BP2 VIPAS39 TIPRL H2AC6 ADAM22 SPAG9 RIC1 TMEM245 NUDT16 KPNB1 ZNF285 BICRAL ZNF45 PPP1CC ARL17A SUPT6H TNS3 DOCK10 PIKFYVE SKIL ZZEF1 CTNND1 KCNIP4 PRRC2C ETV3 EXOC5 ARL13B NREP RNF149 ATP6V0A2 ZMAT3 ATP2B1 FASTKD2 ACTR6 PSD3 PSPC1 ZNF169 TSC1 CCDC7 ZNF304 SPIDR DHX36 NIN DHX35 YTHDC1 PGRMC2 ARF6 CTNNA1 IQCB1 STAG1 SCAPER TIAL1 CCDC171 ELF1 MFN1 PAXBP1 ZC3H13 SIGLEC6 ZNF561 MTMR12 DNMT1 MCU PAQR3 CMTR2 TXNDC16 FAM220A COL8A1 BBS9 ZNF516 ZNF496 NBPF10 FANCF BPNT2 MED21 TGFBRAP1 KLHL8 IFT172 SMC5 TLR5 WDCP PRRC2B MYO1B BIRC6 EIF2AK4 IQGAP1 EHMT1 SH3BP4 TOM1L1 NEK1 MAP4K5 DDX18 SMARCE1 CDYL ZNF836 ZFHX3 NKTR AMMECR1 SLC6A6 NRAS CDC42BPB ARID1B AGO3 MTMR9 PLRG1 SETD2 ST6GAL2 CADPS2 VAV3 TIAM2 SRGAP2B ZNF12 PHF20 ERV3-1 SORL1 SOX4 ZCCHC2 SPOCK1 CTNNB1 URI1 TMTC3 RRM2B NFAT5 ZNF146 PAG1 CREBZF TSR1 ACTR2 ZNF563 TRAPPC6B CLEC5A FAM161A WDR89 SMCO2 EDNRA PDZD8 POLR2D FAP C5 CMTR1 FAM3C FYCO1 CKAP2 RAD54B ZNF248 SETBP1 YTHDF2 ZNF286A YLPM1 MIS12 MAGI1 PROSER1 TRMT10B TTC21B KLHL20 TATDN3 TIGD4 AASDH DEPDC1 RGP1 OARD1 SIPA1L1 IL13RA1 GCC1 CROT ALCAM INSIG2 GATAD1 MRPS27 MEIOC TRMT13 MDC1 NBPF11 CCNG2 ACACA MINDY2 ANAPC1 DOCK1 CYLD AGO2 ZNF891 ZNF221 DPH6 MTO1 ZC3HAV1 ESF1 TSLIG2 ENAH ELK4 DENND1A COIL TIA1 PRPF18 CEP128 VASH2 TGS1 RIT1 IRGQ RNF20 REEP5 ITGB3BP TPP2 DSG2 ZNF730 PJA2 UBR1 C2orf42 CDC42BPA MANEA ZNF460 SNIP1 VPS4B SYPL1 ARNT ATAD5 SYCP2 DYNC1H1 TRIM44 FANCM AKAP13 ZSCAN9 PON2 STXBP4 ZBTB21 PRP4K DYRK1A ZNF473 RPS6KA5 SPRED2 SERTAD4 HECTD2 ZNF510 SAMD4B FBXL3 TSEN15 DHX40 NALF1 SLC5A3 SCAF8 EPS15 STK4 UBLCP1 PNN PSMD1 TMEM68 SNRNP40 PRPF38B TAF1 STRADA KANSL1 RANBP6 BBS10 PCYOX1L DTWD1 WASHC5 WDR82 SBF2 HCFC2 LTBP1 OR2C1 NR1D2 ZBTB24 RAI14 ZNF431 FBXW2 UFM1 CRKL GNRHR EEA1 ABHD13 MARK3 ZNF267 PARP11 VIRMA RIOK3 POLK POLG2 AGO4 ZNF527 PACC1 PRKCI AZIN1 TSC22D2 DDX21 ZNF77 CCDC6 TMEM127 TMEM165 RANBP3L TJP1 RAPGEF6 CEP120 CLDN20 ARMC1 AFF1 DUSP18 SKIC3 TLCD4-RWDD3 SLC35E3 ZNF195 FAM227A USP24 ZNF641 CCDC43 ZNF528 ZNF175 SLC25A51 PCGF3 USP32 EIF2S1 CMTM1 ARHGEF3 NONO PTPN11 RNF19A LRRCC1 PRR5-ARHGAP8 SNX13 ZNF512 NRF1 MAPK1 B3GLCT ERVK3-1 ZNF277 TRIM23 WDR64 ZNF407 CRNKL1 MNAT1 BMPR1A NEBL MLH3 EIF4G2 IPMK KATNBL1 TMEM168 ARL6IP6 HIPK3 PLEKHA5 RAD54L2 TPBG TNKS2 NRK VGLL4 COPS8 TMEM248 STRIP1 ZNHIT6 GMEB1 RTKN2 MICU1 PIK3C3 DNAAF4 HACE1 RPS6KB1

Column: 13058_2023_1705_MOESM7_ESM.xlsx-Table_S6-4-Unnamed_35
Genes (118): TAF9B RSPH3 UBXN2B TAB3 SRPK2 ZFAND4 UBR5 FAM120A IFT38 ZNF785 IARS1 IBTK UFL1 CBX5 PALB2 TMEM106B KLHL9 GSTCD EARS2 ERI2 CARNMT1 RABEP1 BLTP3A SMARCC1 GAPVD1 EYA3 ANKRD42 RIMOC1 PLA2G12A SERAC1 GOLGA1 WASL ZKSCAN2 IL6ST ARHGAP35 ZC3H4 UEVLD NFATC2IP SPTY2D1 CNOT6 METTL15 AP1S3 FEM1C LZIC EXOC6 ZBTB41 NCAPD3 WDR31 IFT88 RAD50 GLE1 DDAH1 THEM4 CTR9 SHQ1 FAM120AOS ZSCAN32 G3BP1 HAPSTR1 ALKBH8 PRKAR2A CCP110 DTWD2 TRMT1L RAB30 MYB SLX4 C5orf24 CSNK1G3 ZC3H14 CCDC186 MYO6 KIAA1958 ZC3H10 ERCC4 NCBP1 KIAA1549 DNAL1 ZNF239 ZNF182 COQ7 ZNF302 MCM9 ADNP2 GLYR1 THAP5 ZNF611 AFF4 NBN KLHL42 CELF1 FPGT UBP1 ARHGEF12 PHF6 AR QNG1 PARN PDCD6IP POLH FLNB ZNF41 FAM114A2 AP1AR LRRC8E CEP135 RMI1 SNX14 PMS2 MRTFB DCTN5 WNK1 GSPT1 MATCAP2 HNRNPU UBFD1 UBN1 BCL9

Column: 13058_2023_1705_MOESM3_ESM.xlsx-Table_S2-2-Table_S2-2_PAM50_genes_used_for_RNA-seq_and_DNA_microarray_data_analysis_Related_to_Figure_2_and_Figure_S3
Caption: as well as those between hLumA and cBLMT or cNBLMT (Fig. 2E; Additional file **3**)  Additional file 3 Table S2, An file containing PAM50 genes, PAM50 classification, cross-species PAM50 analysis data, and ML-identified feature genes used for Figs. 2 and Additional file 1: Fig. S3
Genes (50): GPR160 ANLN ERBB2 KRT14 GRB7 KRT17 MKI67 KIF2C CXXC5 FOXC1 TMEM45B CDC20 CDH3 EGFR MLPH CCNB1 SFRP1 PGR MIA MELK UBE2C MDM2 CENPF NDC80 PHGDH KRT5 NAT1 ORC6 CCNE1 BAG1 SLC39A6 MMP11 MYBL2 EXO1 RRM2 NUF2 BIRC5 ESR1 CDC6 BLVRA MYC FGFR4 MAPT TYMS CEP55 PTTG1 ACTR3B UBE2T FOXA1 BCL2

Column: 13058_2023_1705_MOESM3_ESM.xlsx-Table_S2-2-Unnamed_2
Genes (43): ORC6 CEP55 KRT17 UBE2C KRT5 CXXC5 ACTR3B CDC6 BLVRA UBE2T MMP11 EGFR CCNE1 MYC ANLN MAPT CDH3 KIF2C GPR160 PGR NUF2 EXO1 MYBL2 BAG1 KRT14 FGFR4 ESR1 CDC20 BCL2 RRM2 MDM2 SLC39A6 TMEM45B BIRC5 NDC80 SFRP1 MKI67 FOXA1 GRB7 TYMS MLPH MELK ERBB2

Column: 13058_2023_1705_MOESM3_ESM.xlsx-Table_S2-2-Unnamed_4
Genes (40): CENPF KRT14 TMEM45B CDC20 MLPH UBE2T FGFR4 PGR PTTG1 NDC80 BAG1 KIF2C CDC6 MYC EXO1 MELK MIA CDH3 BCL2 CCNE1 CXXC5 GRB7 ESR1 UBE2C RRM2 MYBL2 SLC39A6 KRT17 FOXA1 ACTR3B BLVRA EGFR ERBB2 NUF2 MAPT BIRC5 MMP11 ANLN MDM2 ORC6

Column: 13058_2023_1705_MOESM3_ESM.xlsx-Table_S2-2-Unnamed_6
Genes (49): MYC BCL2 FGFR4 MYBL2 CDC20 ORC6 CDC6 EGFR KRT5 FOXA1 EXO1 SLC39A6 CXXC5 RRM2 CEP55 CCNE1 ACTR3B BIRC5 MDM2 MMP11 GPR160 PHGDH PGR ANLN MIA MAPT BAG1 NUF2 CENPF FOXC1 ERBB2 MLPH UBE2T KRT17 ESR1 BLVRA NDC80 CDH3 PTTG1 KRT14 UBE2C GRB7 CCNB1 KIF2C MKI67 SFRP1 MELK TYMS TMEM45B

Column: 13058_2023_1705_MOESM3_ESM.xlsx-Table_S2-5-Table_S2-5_hBLBC_or_hLumA_feature_genes_identified_by_machine_learning_Related_to_Figure_2_and_Figure_S3
Genes (115): PTX3 IFRD1 DCPH1 CMBL ERBB2 CA12 SLC16A6 GPD1L WIPF3 CCDC125 TSPAN15 RHBDL2 ZMYND10 RHOB SLC39A6 KRT5 IL34 SFRP1 DEGS2 GFRA1 WFS1 CDCA8 MLPH B3GNT5 MCCC2 TMBIM6 BCL11A CDC20 SPTLC2 CLSTN2 CDH3 ABCC11 TSPAN1 AR RND1 THSD4 ITGB8 L3MBTL4 TMEM63C ACADSB PSAT1 SPDEF ANP32E CMTM7 ACOX2 GABRP MACIR EGFR RARA LMX1B KCNK5 SIDT1 MICALL1 CREB3L1 TMEM45B ERGIC1 NHERF1 TMEM86A PM20D2 SMIM14 CT83 CEP55 PGAP3 CXXC5 NDC80 STARD3 PRKX CDIN1 TBX19 SLC44A4 TRIM3 TFCP2L1 TTLL4 C5AR2 TMEM39B CDCA2 DSC2 SCUBE2 FBP1 HID1 MAPT ESR1 KCNJ11 ORMDL3 C9orf152 BCAS1 MTHFD1L SLC46A1 FOXA1 FSCN1 IL6ST AURKB GALNT7 STARD10 CTPS1 TRIM29 CCNE1 CENPA KRT17 PGR FAM171A1 AGR2 GPR160 SLC7A8 C9orf40 KIF2C ORC1 GATA3 TBC1D9 CREB3L4 RGMA SFT2D2 FSIP1 CENPW ANXA9

Column: 13058_2023_1705_MOESM3_ESM.xlsx-Table_S2-5-Unnamed_2
Genes (130): E2F2 PGR BUB1 EXO1 SKA1 SFRP1 ELP2 PGAP3 AGR2 CENPW NCAPH ERBB2 AURKB SPDEF FSIP1 CDCA8 SUSD3 DLGAP5 NDC80 UBE2T MAMDC2 MAPT NUSAP1 ORMDL3 SLC39A6 PLK1 SCCPDH G6PD CCNA2 SLC16A6 ORC1 IL6ST ANLN RERG ASB13 ANP32E NUF2 DEGS2 KCNJ11 RHOB ESPL1 MLPH KRT17 KIF11 RRM2 CDKN3 BUB1B KIF14 SCUBE2 CCDC170 PHYHD1 BIRC5 NCAPG CTPS1 CRYAB STARD3 AR CA12 BCL11A SFT2D2 FBP1 ACADSB AURKA FAM171A1 CXXC5 SACK1D DEPDC1B UBE2C MCM10 ECRG4 CDCA2 MPHOSPH6 BTG2 MTHFD1L TTLL4 BCAS1 PSAT1 CLSTN2 ZMYND10 CENPA BCL2 FOXM1 KRT5 CDCA5 ENTREP1 DCPH1 NEK2 MYH11 SMIM14 KDM4B MCCC2 HMMR SEMA3B NPY1R MIEN1 SPRY2 C5AR2 MYBL2 DCAKD ANXA9 TBC1D31 CT83 CMBL CARD19 SLC7A8 CKAP2L COL17A1 C9orf40 SLC44A4 GATA3 CDK1 THSD4 PPM1J KRT14 GRB7 IGF1R CEP55 ZNF516 CDC45 CCNE1 TBC1D9 PRKX ESR1 KIF2C CENPN IGFBP4 FOXA1 CDC20 OSR1 TPX2

Column: 13058_2023_1705_MOESM4_ESM.xlsx-Table_S3-1-Table_S3-1_DE_Genes_between_cNBLMT_and_cBLMT_143_samples_and_their_enriched_functions_Related_to_Figure_3
Caption: are known to be upregulated in hBLBC [51] (Fig. 3A; Table 1; Additional file **4**)  Additional file 4 Table S3, An file containing DE genes, enriched functions, and ssGSEA scores used for Figs. 3 and Additional file 1: Fig. S4
Genes (494): REEP1 AGBL3 SERPINA11 PGBD5 IL2RA SYT13 ANPEP PKHD1 CADM2 SLC44A5 HOXB2 SERPINA5 HCN1 LNP1 CDH12 ALDH1A1 TMEM132B TAS1R1 PDE1C GALNT13 KCNIP4 ENDOU GATA3 ALDH1B1 ACE2 ENPP6 KYNU CMTM8 LALBA CCK RERG KCNA2 CSN2 DRP2 CAPSL ERAS EGF ELL2 VWA3A BHMT ATP6V1G3 LPO SLC4A9 CFAP251 RPH3A PIK3R3 KLKB1 ADGRG7 MMEL1 SPP2 KRT20 HTR3A TMEM239 NOX1 DSCAML1 CREB3L4 SLC35D3 PHYHIPL CALB2 ARMC3 GREM1 MSS51 SLC16A11 IQGAP2 PGR NRCAM TMEM229A GRAMD1B RNF212 SLC22A1 KCNS1 ANOS1 PIP5K1B GATM EDN3 EDEM3 TMC5 CNKSR2 RTN1 ALAD NXPE4 GCGR SERPINI2 SLC2A10 KCTD14 MLPH RTN4RL1 PRLR SEMA3C NLRP13 ENPP7 ABI3BP RNF152 CUX2 MFSD6L PDILT BSPRY MOB3B FHAD1 SPATA4 HSD11B2 TDRD1 RSPO1 TRPV6 NME9 SLC26A4 RIPPLY1 RAB17 PAH FATE1 HTR4 NTRK1 AREG ADRA1A SNX31 WNT4 TNFRSF18 NPY CISH STS SLC16A14 LYPD6B TBC1D16 TGFB3 REPS2 TREH NPAS3 C1QL1 ROPN1L PROM1 SYTL5 HSD11B1 HMGCLL1 INSRR BCHE SERTM1 HYDIN PNMT HSD17B2 IGSF10 TMEM45B SLC16A9 GLP1R LRG1 CLDN18 IYD AZGP1 SCN7A LRRC2 WDR49 STPG1 MYOC HMX2 TIMP4 SEC14L4 DRC3 SLC13A3 CA8 ROS1 FAM184B SLC22A10 NPNT LDHD INPP4B DNASE1 SLC24A4 UNC13C PENK GRIK1 ACOXL DNAJC5B SLC52A3 EHD3 SCN1A CPS1 LRRC1 PDYN NSUN7 PRRT3 SLITRK3 CRYBA2 SLC15A2 CFAP100 AFF3 HSD17B13 FAM177B STAC2 CES5A VIPR1 SLC6A17 SULT1C4 PIP RIBC2 ARHGEF38 POF1B SLC5A8 LMO1 RGL3 EFHD1 CYP4V2 CNDP1 SLC26A7 LINGO3 LRRN3 SLC25A18 HEPACAM FMOD LRRIQ4 XK CSF3 LRRN2 HAND2 CES2 ACSM4 BCAT2 CSN1S1 MAP7D2 SI SLC44A4 LRRC26 SLC26A1 SNTG2 SYT10 RNASE13 ASCL1 BSND PACSIN1 RASAL1 ATP2B2 CHRM1 HEATR4 PCDH7 CLDN2 ANKRD34B ENO4 MAPK4 GRIA4 UGT1A6 GJC3 SLC16A12 TMEM252 CADPS HTR5A KCNK12 VWC2L CDH20 PRKG2 GLRA2 KCND3 RASEF ETNPPL PPP1R42 TFF3 SLC16A6 SLC36A2 NEFM TAT SLC27A2 RAB15 PIGR RILP ESRRB IL23R C4BPB TMEM213 TM6SF1 STK32B SGPP2 NTRK2 MYRIP HAAO NXPH2 TLE2 MMP7 CFAP57 LGI1 CYP1B1 BRINP2 TMEM125 SLC34A2 MMP24 ATP6V0A4 KLHL13 IL20RA GPX3 SPDEF NDP FIGN SNAP25 STC2 SLC13A2 NALCN BIK MMP21 SLC6A7 MC2R OTOA NELL1 KCNJ11 HAVCR1 PTHLH MSX2 SLC1A6 ESR1 PTGFR BHMT2 ELAPOR1 TMT1B KCNN2 HPX ARRDC5 SFTPC MYLK3 PLS1 MYT1 RSPH1 UBL4B POU2F3 HDHD3 TMPRSS11D ABCB11 SCRG1 CHODL ST8SIA6 ACSM5 QRICH2 SCN4A FADS6 SLC12A3 SCGB1A1 CPXM2 FAM20A ZBBX FAM110C SCTR CSN3 GP9 PRELP MC5R CPQ PROKR2 GAPDHS RNASE4 AKAP12 ABCC8 CTH FOXA1 FAM107B SACK1F FSTL4 JAKMIP1 PGM5 DNAJC12 NOXA1 GPR39 LRP2 FGF14 CIMAP2 VIPR2 ISG15 EPYC PP2D1 TOX3 PRIMA1 SPEF2 TXNDC11 ALOX15B GPX2 MOGAT1 ACP3 IL22RA2 SETBP1 NTM RSPH14 CFTR CD164L2 ARR3 SULT1C2 HRH1 ST6GAL2 BFSP2 ATP2B3 CCDC170 GAL3ST2 USH2A DBH HEPACAM2 DNASE2B PEBP4 TRH MTMR7 AADAT PLA2G12B STK32A UGT2A1 CIMIP2A ARHGDIB THSD4 SLC1A2 CLSTN2 ANKRD33B TMEM79 CNTN3 TLDC2 DMGDH AANAT SDR9C7 VSTM5 DNAJC6 P2RX6 SLC12A8 KCNG4 GCM1 MYPN KY NOD2 ENPP3 CSPG5 AK9 STEAP2 HEMGN BCO2 ZBTB16 F11 AR FRMPD4 DPP4 CYP2S1 SLC25A31 PC RGN PLA2G2C GDF5 WDR93 CAPN13 PROM2 ABCC11 REEP6 GJB1 PASD1 AOC1 TFAP2B WDR72 SLC6A14 VWC2 TEX12 CST6 SYTL3 RNF128 ANO3 CRISP2 CFAP46 DAGLA SLC19A3 SLC34A3 SRMS OTOF SPAG8 FBXW2 KCNK1 RFX4 ANK1 TMEM72 CHRNA4 PIR NTNG1 GCNT7 SLC38A4 MAB21L3 ITIH2 PHKG1 ATP12A ARSH SLC3A1 SEC31B FBXO2 NWD2 GIPC2 SLC12A1 SMARCD2 IFI6 NPB S100B FOXI2 CLMN ACACB ANKEF1 PPCDC SLCO4C1 CACNA1E LCN8 OSBPL6 ANKFN1 CMTM2
